Gene lists read by software from the paper's tables and supplementary files (Rummagene). Names were converted to human gene symbols, whatever the organism studied; row order is not kept.

Genes (289): ESD, MRPL15, MRPS11, NAGPA, RPS25, CYCS, POLG2, NME3, TRIP10, PEX11G, GGA3, PRKX, FECH, ATP1A1, BBC3, PTGES2, ACOX2, MBOAT1, ATP1B3, PLA2G4A, ULK2, RAB27B, DUSP1, ANGPT4, SLC36A1, B4GALT5, PRUNE1, MEF2B, RASSF1, NDUFB5, CPT2, PEX11B, POLR3E, ADH6, GSTO2, RFNG, TTF2, LYPLA2, AFMID, MYB, CCND3, SETDB2, PIK3R3, MTHFD2, CYP2R1, CCNG1, MAPT, MRPS16, MAT2B, MRPS14, COX6C, ENTPD2, POLR2G, RPL37A, ALAS1, MCCC1, COL21A1, NMNAT1, DECR2, ALG3, RPL18A, PPM1D, HS6ST1, RPS15A, TKT, RDH10, GMPR, DBT, DNASE2, PLD2, PRDX5, PPA1, KCNJ11, CBLC, ACACA, SMPD3, PPCDC, ADRA1A, ITPA, TRMU, NDUFC1, ALDH1B1, COX5A, ACSL1, FUT3, ELOB, TAT, SAT1, PEX6, VEGFA, LPIN1, CSF1R, RPL22L1, NDUFB4, MRPL21, STAT5B, PPT2, RPL11, HSD17B4, TP53, RPLP1, GANC, AK4, MOGS, RPS21, DERA, CEPT1, RPS2, B4GALT4, RPL32, BCL2L11, RPL24, AP1M2, HEXB, UQCRC2, SOD1, SEPSECS, STX8, CD82, ECI1, PCCA, PLPP2, AK2, RPL4, GTF2IRD1, CDKN1B, STRADA, HSD3B7, ATP5PD, GNPDA1, MMACHC, CST3, MRPL19, MTFMT, GALK1, BPGM, NDUFA6, POGLUT1, ST3GAL4, AK3, AGPAT3, ALDH1L2, DDB2, FASN, HYAL3, SLC27A4, ACLY, GMDS, B3GAT3, RASSF5, GRK7, MRPL27, MKNK2, RPL38, NUDT9, SYNGAP1, ADORA2B, CMBL, ACP3, COQ5, DPAGT1, ENTPD3, WNT2B, MED24, ADRB2, PIGF, HIBCH, RPL17, MRI1, TAF4B, RAB3D, SORD, PEX12, GUCY2D, RPL5, ADRA1B, USE1, FABP5, POLR2F, GTF2F1, SRD5A3, FOXO1, CCNH, MAP2K4, ITGA2, GALNT14, RPL7A, TPK1, FCSK, SDHB, FAHD1, RPS23, VDAC1, CAMKK2, PCYT2, OXSM, PGS1, HYAL1, RPL7, SETDB1, GGT6, RGL2, CNDP2, AASDHPPT, RPL37, SLC11A1, RPS20, RPS13, RPS12, PLA2G6, CACNG4, GRHPR, ULK3, MVD, AGPAT2, POLR3D, RPS9, FDPS, GSTA4, GPLD1, PIK3C2G, DBI, RPS6KB1, HSD17B6, SUCLA2, ATF4, SLC1A5, SREBF1, TAF8, SCD, TLR2, THRA, MRPS5, RDH16, SLC25A17, DHRS9, RETSAT, ACSS2, CCNA1, ITGB4, HSPB1, TAB1, SUCLG1, PLA2G4B, PPT1, LAMA2, RPL26L1, LIPG, SPHK1, RPL12, MAP2K2, NUDT5, ALOX12, HDDC3, DVL2, ELOVL7, PNPLA3, ADPRM, B3GNT4, IFNB1, PPP2CA, C2orf15, PRKAB2, MRPL28, INPP5B, NDUFA10, FZD5, RPL22, PHOSPHO2, TRIT1, PRKAG1, GAPDHS, CTPS2, AMACR, PRDX6, GAA, NFS1, SLC5A1, ATP5F1A, ALOX15B, NME1-NME2, UQCRH, NDUFA8, GTF2H2, ACADSB, CALML5, CSAD, MAP4K1, MGAM
Column: 41598_2017_19010_MOESM14_ESM.xlsx-ZsG_vs_LN1-Unnamed_113
Caption: of each CoGE related to each 8 + 2 hallmarks. See also Supplementary Tables **7A**  Supplementary table 7A

Genes (157): RIOK2, RPL12, RPL22L1, F11R, RPS25, CALML5, RASSF1, THBD, ACTN2, CCND3, PRKAG1, RPS2, CYCS, SMAD1, DDB2, PPP2CA, SPHK1, GP1BA, IL12A, NFYB, ACAP1, BMP2, ITGA2, MRPL19, HLA-DOB, MRPS11, CXCL9, ATP1A1, POLR3D, CCL27, STAT5B, RPL32, RPL5, MRPS14, TNFSF9, RPL22, MRPL28, NOP10, MRPL27, ATG4B, ANAPC10, TLR2, RFXANK, ITGB4, ANAPC11, RPL37, CDH3, ATP1B3, VEGFA, ULK2, BBC3, CBLC, DNM2, FZD5, RPS20, MRPS5, RPLP1, RPP25L, TAB1, RPS6KB1, LDLRAP1, MICB, RAB11FIP4, PRKX, RPS21, JAG1, JUNB, POLR2F, GRK7, RPS12, ADRB2, UBE2D2, FOXO1, ACSL1, TBL3, NECTIN1, CCL22, GNL3, DAPP1, PIK3C2G, WNT2B, CD9, RASSF6, RAB11FIP1, CXCR1, RRP7A, C2orf15, CLDN15, RPL37A, VPS37D, TP53, IL20, NLGN4Y, CSF1R, PLA2G6, CHMP4C, RPS15A, PLA2G4B, NHP2, UTP6, MRPL21, NLRX1, RPS13, LAMA2, ULK3, PSD4, TLR1, SEC11C, RPL17, MRPS16, PLD2, TUBAL3, RPL4, MARCO, RPL24, PIK3R3, HLA-DPB1, COLEC11, RPL18A, CAMKK2, MRPL15, INPP5B, MAP2K4, IFNB1, SRP19, CDH4, ARPC1A, ELOB, RASSF5, PLA2G4A, RPL38, RPL7, MAP2K2, RPL26L1, HSPG2, IL20RB, IMMP2L, THRA, ERCC8, TNFSF11, ATF4, PLPP2, RPL11, NOP56, POLR3E, CXCL10, RPS23, MED24, DFFB, MDN1, ULBP1, DVL2, RPS9, RPL7A, PRKAB2, AXIN2, IFNE
Column: 41598_2017_19010_MOESM14_ESM.xlsx-ZsG_vs_LN1-Unnamed_115
Caption: of each CoGE related to each 8 + 2 hallmarks. See also Supplementary Tables **7A**  Supplementary table 7A

Genes (47): TLR2, CALML5, CKS2, ITGA2, ACTN2, BMP2, PRKX, CCND3, STAT5B, CDKN1B, GSTA4, RPS6KB1, BCL2L11, ADH6, TRAF4, MSH3, LAMA2, SMAD1, TP53, GTF2H2, WNT2B, CYCS, BCR, DVL2, AXIN2, PIK3R3, FOXO1, RASSF5, DNAJA3, HDAC5, COL21A1, BAK1, SOX4, ATF4, RASSF1, MAP2K2, ST14, CSF1R, CCNA1, VEGFA, ETV4, CCNG1, GSTO2, HSPG2, CBLC, FZD5, ELOB
Column: 41598_2017_19010_MOESM14_ESM.xlsx-ZsG_vs_LN1-Unnamed_117
Caption: of each CoGE related to each 8 + 2 hallmarks. See also Supplementary Tables **7A**  Supplementary table 7A

Genes (115): KLC4, SAR1B, TOP3B, POLR3D, DVL2, F11R, PALB2, NECTIN1, ATP5F1A, TOMM40L, SOD1, COX5B, SPHK1, SREBF1, DNM2, DRD2, PRPH, WNT2B, HLA-DOB, KCNJ11, ITGB4, IFNB1, DNAL4, RFXANK, VDAC1, PLA2G4B, TLR1, HLA-DPB1, PIK3R3, NFYB, ATP5PD, CCND3, STAT5B, POLI, NDUFB5, CALML5, ARPC1A, ITGA2, UQCRC2, NDUFA6, BCL2L11, CYCS, RORC, HBA1, PTPRZ1, SEPTIN8, BBC3, CBLC, PPP1R1B, POLR2F, PLA2G4A, NDUFA8, ATF4, DDB2, CACNG4, CLDN15, DCTN4, HSPB1, HSPG2, NDUFA10, MAP2K4, TLR2, FAN1, ACTN2, UBE2D2, HDAC5, SNRPD3, TUBAL3, TAF4B, NDUFC1, SDHB, GTF2IRD1, MAP2K2, AKAP8L, COX5A, PRKAG1, MYB, PPP2CA, SERPINB10, GRIA1, MAPT, TP53, FZD5, UQCRH, FDPS, NDUFB4, TAB1, TNNT2, GPS2, COX6C, TNFSF11, ENTPD3, DSC2, CRTC1, ADORA2B, CXCL10, PRKX, CDKN1B, ANAPC11, VDR, LAMA2, PRKAB2, IL12A, ATP5F1E, POLR3E, ANAPC10, NLRX1, BHLHA15, POLR2G, VEGFA, CCNA1, CAMKK2, CXCR1, PTPRN2, EPX
Column: 41598_2017_19010_MOESM14_ESM.xlsx-ZsG_vs_LN1-Unnamed_119
Caption: of each CoGE related to each 8 + 2 hallmarks. See also Supplementary Tables **7A**  Supplementary table 7A

Genes (292): RRM2, SOCS5, RGL1, ATG12, IL1B, PI4KA, CLTC, NRG4, PPP2R1A, PIP4K2B, EGLN1, FZD1, TAB2, CACNA1C, MYLK4, PIP4K2C, VASP, PIK3CA, LEF1, TNF, TAOK1, SIPA1L3, RPS6KA3, CDC16, CDC27, TAOK2, BHLHE41, ATP6V1H, NRAS, GYS2, GNG10, FGF5, MGLL, MOB1A, PRKAA1, SMC1A, STAG3, LHB, WEE1, RAC1, RAB23, CLTCL1, GNB4, RAPGEF1, FZD2, BPNT2, NFKBIE, MAPK8IP3, IRAK4, AR, ETS1, MAPKAPK2, MAP3K2, IMPA1, TAF6, STX2, ALDOA, PDGFA, PLCG1, SCP2, STAT2, JAK1, MAD1L1, ATF2, SMURF2, GTF2F2, PFN4, FLNA, LATS2, ITGB1, CDS2, STAT6, MET, INPPL1, CSNK1G1, XIAP, PPP3CB, LIPE, CD44, STAG2, ATM, RAB5B, ROCK2, VEGFC, MCM6, SLC16A2, MCM5, PRLR, SNAP25, GNA12, ITGA3, FOSL1, FN1, SMC1B, NFKB2, PLCD1, PTGER3, COMP, MOB1B, HTR2C, GTSE1, NAPA, LYN, IGF1R, SPRED1, SLC27A1, BRCA1, NFKBIB, PPM1B, NOX1, DLG1, HBEGF, CARD11, PTCH1, RB1, STIM1, RELA, MAP4K4, SMC3, LY96, PPP2R3A, CXCL3, BIRC2, RAP1A, IRAK1, CCN2, PPP3R1, GNAL, ELK1, WNT5B, STAM, WNT9A, INPP4B, FGFR2, CLTA, LAMB3, GK, PIP4K2A, TAF10, OXTR, SNAI2, RASA2, SMURF1, IKBKG, GNAI2, GUCY1A2, AKT1S1, TGFB1, RRAGC, CREB3L2, FBXL3, PIK3CD, IL23A, PPP2R5B, NF1, PDGFB, PIK3C2A, BCL10, PDGFC, RALB, MAP4K2, RAB5A, ITPR2, TGFBR2, CACNA2D3, SMAD9, YWHAB, PRKACB, PRKCA, PPP2R2C, NSF, P2RX6, CREB1, BMPR2, LEPR, LAMA3, PIP5K1A, PKN2, PDK1, ADCYAP1R1, SYNJ1, WNT3A, COL11A1, CDC45, PAK4, TEAD1, MAP3K12, TP53BP2, TAF13, BCAR1, CACNA1S, CDK6, NTF3, TRAF6, EGLN2, STX3, MAP3K11, CDC14B, E2F1, STK36, CUL2, IFNAR2, TCF7L1, FBXO43, IL13RA2, CACNB4, EP300, AKT2, BAX, PXN, RHOA, SIN3A, CAT, CTNNB1, IFNGR2, ABL2, CRKL, PRKAG2, VANGL1, COL27A1, RICTOR, PTK2, MAGI3, MAPK14, TAF1L, YWHAH, PLCD3, CPEB1, SENP2, TAF9B, CBL, TAF15, MAPK8IP1, LAMC2, BMPR1B, RASAL2, AP2A1, SGO1, TNFRSF1A, FZD8, BRAF, TRADD, ACVR1, LPAR4, VAV2, PLCB3, PPP2R2B, CSF3, GRPR, FGF1, CDC6, STK4, AGRN, CCND1, MAPK7, ILK, TRAF2, IFNAR1, MAP2K1, ITGAV, STAM2, ATP2B1, ACTB, PAK2, AP2S1, HDAC1, TBK1, DUSP9, LAMC1, SYNJ2, GNAS, MECOM, ACVR1C, MMP9, RIPK1, RCAN2, PFKFB3, CSF2, TSC2, HSP90B1, CXCL2, RAP1B, NFATC2, SMO, SMAD7, PPP2CB, COL4A6, AVPR1A, DLG2, CDC42, WNT6, ATP2A2
Column: 41598_2017_19010_MOESM14_ESM.xlsx-ZsG_vs_LN1-Unnamed_121
Caption: of each CoGE related to each 8 + 2 hallmarks. See also Supplementary Tables **7A**  Supplementary table 7A

Genes (222): PRKAA1, RGL1, DLG1, PXN, PPP3CB, GNG10, PRLR, WNT9A, MAP2K1, GRK5, IGF1R, AKT1S1, SMC3, SLC16A2, IKBKG, CAT, EGLN2, WNT6, SIN3A, MOB1B, FZD2, CACNA1C, NFATC2, ITGAV, BMPR1B, VAV2, WNT3A, ILK, PDGFA, RAPGEF1, PIP5K1A, RELA, TGFB1, BCL10, STAT2, PDGFB, MAGI3, YWHAB, RB1, WEE1, CARD11, PDGFC, PLCB3, NFKB2, VANGL1, LEF1, MAPK8IP1, ATG12, CDC27, MAP3K11, SYNJ2, CTNNB1, NRAS, IRAK1, TCF7L1, ABL2, ITGB1, MAD1L1, PIP4K2B, MCM5, GNAI2, RHOA, ATP2A2, CUL2, FGFR2, IL1B, CACNB4, STK4, BPNT2, VASP, TRAF2, RALB, PAK4, CDK6, TGFBR2, SYNJ1, HDAC1, MAP4K4, CBL, MAP4K2, CXCL3, CDC14B, PPM1B, ITPR2, TEAD1, ETS1, NF1, PPP2R1A, PPP3R1, RCAN2, CREB3L2, FGF1, VEGFC, GK, INPP4B, NFKBIE, GRK3, NOX1, PTK2, PIK3CD, PRKACB, BMPR2, TAB2, GNAS, MAP3K12, CACNA2D3, SOCS5, RASAL2, FLNA, MMP9, SMAD7, CDC6, TAOK2, NTF3, GNA12, CDS2, RAP1B, EP300, GNB4, ROCK2, ALDOA, RICTOR, LIPE, CCR7, CDC16, PFN4, MECOM, SMC1A, HSP90B1, PRKAG2, MAPK8IP3, RPS6KA3, IRAK4, IMPA1, SNAI2, PPP2CB, RAP1A, CDC42, PPP2R2C, SIPA1L3, DLG2, CACNA1S, CSF2, INPPL1, TSC2, TBK1, NFKBIB, TNF, LY96, CRKL, PIK3CA, ATM, CCN2, SENP2, BIRC2, CREB1, CCND1, PRKCA, XIAP, LPAR4, CCR10, PRKAR1A, HBEGF, PI4KA, FZD8, TRADD, MAP3K2, CDC45, AKT2, CXCL2, SCP2, FOSL1, TNFRSF1A, RAB5B, PLCG1, YWHAH, LYN, GYS2, PLCD3, MET, NRG4, PDK1, TRAF6, TAOK1, E2F1, RIPK1, ELK1, MAPKAPK2, PAK2, WNT5B, BRAF, FZD1, LHB, FLOT2, PLCD1, RAC1, SLC27A1, PFKFB3, SMC1B, FGF5, RASA2, PIP4K2A, PIP4K2C, DUSP9, IFNGR2, LATS2, MCM6, TP53BP2, PPP2R2B, ACTB, MAPK7, CCL26, EGLN1, MAPK14, BCAR1, RAB5A, ATF2, MOB1A, RHOQ, PIK3C2A, STAG2, RRAGC
Column: 41598_2017_19010_MOESM14_ESM.xlsx-ZsG_vs_LN1-Unnamed_123
Caption: of each CoGE related to each 8 + 2 hallmarks. See also Supplementary Tables **7A**  Supplementary table 7A

Genes (240): PRKAG2, CDC27, INPPL1, CAPN2, PIP5K1A, CCL26, ERCC1, IRF3, NFATC2, RCAN2, PAK2, CSF2, SLC16A2, PAK4, UBE2Q2, UBA1, DET1, NOD1, CDC45, YWHAH, TRAF6, EGLN1, LAP3, PI4KA, HERC4, CARD11, XRCC1, PRKCA, CCR10, PRKACB, STAT2, BRCA1, NTF3, RELA, LY96, JAM3, BRAF, CTNNB1, IRAK1, SMURF2, MSH6, NFKBIE, PPP2R2C, SMC1A, AKT2, RAPGEF1, RHOBTB1, BCAR1, WWP1, IFNGR2, POLM, ATM, PFKFB3, HERC3, PPP3R1, RPS6KA3, ALDOA, HNRNPU, TNFRSF1A, PIK3CA, MMP9, NRAS, MAPKAPK2, CAT, CDC14B, PLCD1, SMC3, CDH2, ATP2A2, IRAK4, BCL10, MAVS, PLCG1, PSTPIP1, TRIM37, GTSE1, SRSF2, POLR2L, MAP2K1, GNB4, UPF3B, SOCS5, SF3B1, LIG1, TGFB1, ATF2, PRLR, TRAF2, BAX, PXN, CREB1, ATG7, SMG5, UBE2D4, RAP1A, ABCC9, NEGR1, SYNJ1, HSP90B1, RAC1, MCM5, CUL2, NOX1, HLA-DQB1, UBE2W, CDS2, SMC1B, LHB, PPP3CB, U2AF2, TAB2, KIDINS220, CARD9, GRK3, PIP4K2A, SRSF6, LIG4, SRSF9, IMPA1, CDC42, MAPK14, PABPC5, XIAP, MCM6, CDC6, HDAC1, MAD1L1, PPP2R5B, PIK3C2A, GRK5, CXCL2, SNRNP27, CETN2, ERBIN, PLCD3, IL1RAP, TK1, UBE2A, PPP2R3A, GNG10, GPX8, ATG12, CRKL, TNF, AQR, RHOA, CCND1, EP300, BIRC6, LYN, TRADD, PRPF3, TSC2, MPZ, PRKAA1, PVR, ATG5, CCR7, EGLN2, STAG2, CBL, CSTF2, PPP2R2B, HUWE1, SYMPK, NTNG2, PIP4K2B, PRKAR1A, BIRC2, RIPK1, PLCB3, GLG1, INPP4B, GUSB, PIP4K2C, SRSF1, BPNT2, GNAI2, POLD1, IL1B, MAPK7, ATG4A, DLG1, RB1, PRPF31, MSH2, UBA6, UBE2Z, DCLRE1C, PTK2, RFK, NFKB2, KLHL9, TBK1, CREB3L2, STK4, SYNJ2, PPP2R1A, NFKBIB, RRM1, YWHAB, ITPR2, RAP1B, CDK6, VAV2, ROCK2, SMURF1, UBA2, PDK1, ITGAV, WEE1, VEGFC, ERCC5, ABCB4, SAE1, CXCL3, IKBKG, BRCA2, NECTIN3, CDH15, IGF1R, TGFBR2, PPP2CB, APEX2, FRS2, RPA3, NEDD4L, MAOA, RRM2, PCBP1, SF3B4, E2F1, BIRC7, SIN3A, ITGB1, NCBP1, TRIP12, PIK3CD, CDC16, ACTB
Column: 41598_2017_19010_MOESM14_ESM.xlsx-ZsG_vs_LN1-Unnamed_125
Caption: of each CoGE related to each 8 + 2 hallmarks. See also Supplementary Tables **7A**  Supplementary table 7A

Genes (170): LATS2, PLCB3, YWHAH, SMAD7, SNAI2, PIK3CD, FZD8, TBK1, CDC6, NME7, HBEGF, ATG12, PDGFA, BCAR1, ETS1, IGF1R, ITGB1, TEAD1, STAG3, NFATC2, DCLRE1C, NF1, ILK, PIK3CA, RRAGC, PPP2CB, FZD1, AKT1S1, PPP2R5B, RPA3, CMPK1, TALDO1, PRKCA, GNG10, RGL1, LPAR4, MAD1L1, TSC2, GNB4, FZD2, CAT, LIG4, RRM2, PRKACB, CTNNB1, BRAF, PPP3R1, SIPA1L3, SCP2, CDK6, POLR2L, PTK2, ELK1, RAB5B, MAP2K1, LEF1, PRKAG2, RAPGEF1, WNT6, LIG1, GUCY1A2, MET, RAP1A, CETN2, GALE, NAGK, FBXO43, SGO1, SLC27A1, ACTB, ERCC5, FGFR2, UGDH, MCM5, GNAI2, UAP1, ATM, RB1, TK1, CPEB1, GNAS, PFN4, WNT5B, PXN, CANT1, PAK4, DLG2, CDC45, VEGFC, CYB5R3, MOB1A, BMPR1B, WEE1, MOB1B, FGF5, NT5E, UGP2, PGM3, CCND1, PPP2R1A, SMC3, GK, CBL, TNF, ERCC1, RELA, MAGI3, POLM, PPP2R2B, PRKAA1, RRM1, CMAS, MAPK14, ITPR2, STK4, PDGFB, TGFB1, GFPT1, VAV2, E2F1, PLCG1, RAC1, PPP3CB, FGF1, RASA2, RHOA, TP53BP2, CCN2, PPP2R2C, TCF7L1, MCM6, ABL2, SMC1B, PGM1, CDC42, H6PD, EP300, RALB, CDC14B, CDC27, BMPR2, SMC1A, WNT3A, DCK, PDGFC, PAK2, HDAC1, AKT2, RICTOR, NRG4, DLG1, RPS6KA3, VASP, RASAL2, MAPKAPK2, CDC16, BIRC2, IKBKG, RAB5A, CRKL, ALDOA, WNT9A, ENTPD4, STAG2, TGFBR2, RAP1B, AR, YWHAB, NRAS, POLD1
Column: 41598_2017_19010_MOESM14_ESM.xlsx-ZsG_vs_LN1-Unnamed_127
Caption: of each CoGE related to each 8 + 2 hallmarks. See also Supplementary Tables **7A**  Supplementary table 7A

Genes (210): CSNK1G1, SCN1B, GNAS, PRKAG2, PFKFB3, WNT6, PLCB3, RAP1A, OXTR, FZD8, GUCY1A2, LHB, TRAF2, PDGFC, SENP2, IFNGR2, TPM3, PRKAA1, ROCK2, RASAL2, CXCL2, PPP2CB, FZD2, SNAP25, STAM, JAK1, STAT2, ELK1, AVPR1A, STEAP2, MYLK4, RAB5A, CXCL3, MYH11, IKBKG, NCOR2, STX2, CLTC, TRPM7, EP300, ALDOA, TRADD, CREB3L2, DTX2, RAMP1, ETS1, WNT5B, PRLR, CLTA, CD44, CSF3, LAMC2, IFNAR2, IGF1R, NECTIN3, GLG1, CACNA2D3, NRAS, PRKCA, BRAF, NTNG2, IL1B, RAB23, STAM2, COL11A1, PDGFA, NEGR1, PDGFB, SOCS5, TNF, FOSL1, COL4A6, CREM, ITGAV, ITPR2, SLC39A4, MMP9, GNA12, MGLL, ATP2B1, PPP1R12A, LEPR, CCND1, ATP2A2, NFATC2, IFNAR1, ABL2, AP2S1, MPZ, AP2A1, COMP, MET, CACNA1C, CDH15, STX3, CACNB4, RAP1B, RASA2, PPP2R2B, RHOA, MAPKAPK2, PAK2, RAC1, COL27A1, MAPK7, BIRC2, SMO, NSF, LAMC1, CTNNB1, MYL6, IL13RA2, FGFR2, PPP2R1A, PLCG1, PTCH1, FGF1, AGRN, MAPK14, TCF7L1, HDAC1, RAB5B, GNAI2, PPP3R1, TAB2, PVR, BCAR1, PRKACB, ADAM17, VAV2, NF1, WNT9A, PTK2, PDK1, ATP7A, EGLN2, GNB4, FN1, STAT6, CCR7, NOX1, ACTB, CDC42, ARHGEF1, ARHGEF12, PXN, TNFRSF1A, JAM3, PPP2R2C, PPP3CB, CBL, CSF2, ARHGEF11, PIK3CA, CTSA, CDH2, HLA-DQB1, SPRED1, VANGL1, CUL2, KCNMA1, STK4, AKT2, RALB, ATF2, IL23A, NAPA, VEGFC, RGL1, CPA3, CRKL, GUSB, PPP1R12C, NFKBIB, WNT3A, RELA, PPP2R3A, FZD1, DLL3, GNG10, AGT, ITGA3, CACNA1S, ATP6V1H, LAMB3, FGF5, NEDD4L, COX6B1, CCL26, LAMA3, GRK3, CCR10, PAK4, GRK5, MAML2, ITGB1, MAP2K1, ACTC1, LEF1, TBK1, ACTG2, LYN, STK36, PIK3CD, EGLN1, CREB1, CLTCL1, PPP2R5B, SLC9A6, RIPK1
Column: 41598_2017_19010_MOESM14_ESM.xlsx-ZsG_vs_LN1-Unnamed_129
Caption: of each CoGE related to each 8 + 2 hallmarks. See also Supplementary Tables **7A**  Supplementary table 7A

Genes (500): ACTG2, ARHGEF7, MYL6, PIP4K2C, ITGAV, NECTIN3, PLCB3, P4HB, SMAP2, TSC2, DIAPH3, ELN, TNF, FGF1, COMP, GK, GLA, SIN3A, MAVS, CCL26, RPS6KA3, TRIM37, SNAI2, ITGB1, SF3B1, B4GALT1, MGAT5, NRAS, WNT5B, MAPK7, PSMD8, PPP2R1A, PLOD3, PDGFC, ST6GALNAC6, DIAPH2, B3GLCT, EHD2, LAMA3, CDH15, KIF5C, PPP3R1, PLCL1, BCL10, CTSW, SRSF9, P2RX6, CDC42, CSF2, FGF5, NCKAP1, SOCS5, RET, DEGS1, VAV2, EIF4G3, BMPR1B, AMPH, STIM1, STX2, FUCA1, PIP5K1A, EHD4, UBE2A, TRAK2, DLG1, SPIRE2, ARHGAP35, GALNT1, ADCYAP1R1, CSF3, BRCA1, LMO7, KIF5B, HERC4, PPP3CB, CHRM4, NEGR1, PPP2R2C, CXCL2, TSG101, CPEB1, PIK3CD, PPP1R15A, IL1B, MARCKS, IL1RAP, VAMP3, UGGT1, DNAJC3, FOLR1, SNAP23, ACVR1, IQSEC1, UBQLNL, RNF185, LAMC2, CKAP4, GEMIN7, ATP6V1H, PPP2R3A, SRSF1, ALDH9A1, PLCG1, ALDOA, CTNNB1, IQGAP1, PRPF3, SNAP29, LEPR, FOSL1, NOD1, MET, CLTCL1, STT3B, BIRC7, RAB11FIP5, VPS37C, TRAF6, GNAL, GRPR, TGFBR2, AP2A1, PFN4, UFD1, DNAJB11, CBL, NTNG2, ACER3, PLXNB2, TANK, LAMB3, SAE1, HSP90B1, UBE2W, SRGAP2, TRIP12, PTGER3, BCAR1, CTSB, ENTPD4, RAB22A, ASAP1, IRF3, MYH15, MSN, SEC31A, EDA2R, PIWIL2, TNFRSF12A, GNPTAB, OXTR, PAK4, ATP2B1, ATP2A2, FMR1, PLCD1, ETS1, SEC61G, GCNT2, XIAP, WASF2, SRGAP1, WNT3A, ITGA3, C1GALT1, SPRED1, CDC27, GUCY1A2, GNB4, PPP2CB, LYN, EIF3F, XPO1, CARD9, BRAF, IRAK1, MAP2K1, ATF2, POMP, RAB5A, NPLOC4, COL11A1, CANX, ROCK2, CCND1, B3GALT1, CLTA, NFATC2, ATG12, SLC12A5, RAB5B, SLC16A2, RAP1B, CAV2, STAM2, PPP2R5B, SUMO3, ARSG, PFKFB3, ARHGEF12, APP, ACAP2, TOLLIP, STAT2, AP3M1, IFNAR1, NPC1, GXYLT2, PIP4K2A, ST3GAL2, EIF2AK3, UBQLN1, UBE2D4, CCR10, NFKB2, UBA2, GLG1, MAOA, PRKCA, ARPC5, MASP1, EGLN1, PPP1R12A, CACNA1S, IGF1R, PDK1, RAC1, PRPF31, MAPK14, SMAD7, ARHGEF11, ACTB, KPNB1, USP8, TOB2, SMURF2, LPAR4, EDC4, MUC7, NUP98, FES, LHB, RHOBTB1, MMP9, HGSNAT, FERMT3, AQR, STX4, CXCL3, PIP4K2B, THRB, LAMP1, MYH9, RIPK1, MAGI3, MAN1A2, CASK, ARHGEF1, CLN5, FMN2, SSH1, KIDINS220, SMURF1, UBA6, CDH2, SF3B4, BET1L, TRADD, GANAB, CREB1, MAD1L1, C5, SCARB2, MYH11, UBE2Z, TRAF2, NEDD4L, PAN3, HBEGF, TBK1, CDC16, STAM, EFNB1, UPF3B, SMAD9, U2AF2, EGLN2, CD44, HSPH1, ARPC1B, HUWE1, IKBKG, NFKBIB, EOGT, POLR2L, BTG3, KLHL9, PLA2G7, DDX3X, FPR2, JAK1, IFNGR2, ZYX, AGRN, HTR2C, IRAK4, FGFR2, COL4A6, ATG5, TAB2, GUSB, COL27A1, PABPC5, CTSA, AAAS, NFKBIE, EHD1, HNRNPU, MAP3K2, AP1S2, RAMP1, PIGT, VCP, GNS, NUP62, RAPGEF1, CHMP3, HERC3, BIRC6, MAN1A1, NOX1, AP4B1, NCBP1, GALNT4, LEF1, UNC5D, BIRC2, MPZ, ERLEC1, TUBB3, EIF4G2, WNT9A, MBTPS1, TNFRSF1A, PTGER4, INPPL1, CNOT3, ALG12, CFL1, CUL2, RPN1, PVR, LY96, EP300, MGAT4B, STT3A, ELK1, IFNAR2, KCNMA1, TJP1, EFNB2, LIMK1, RAB3B, MEF2A, DOLK, PXN, SNAP25, ATM, CERS5, RCAN2, DNAJC5, NTF3, BTG1, SLC24A1, HSPA5, FZD1, OR52N2, RELA, VEGFC, DET1, CREB3L2, PLXNB3, DNAJC1, UBA1, FLNA, AP1G1, DIS3, UBQLN2, GNAI2, EPB41L3, FRS2, PCBP1, LAMC1, FZD8, TUBA3C, PPP2R2B, VCL, ILK, EPHB1, SEMA4F, PSMD1, PSTPIP1, GRK3, WWP1, NSF, SYMPK, BAX, GXYLT1, GNG10, CAPN2, JAM3, ACVR1C, TCF7L1, MYLK4, PDGFB, PLCD3, VASP, KCNE3, PLXNC1, GAD1, AVPR2, VANGL1, PSMC4, DOCK1, POP4, ALG11, PPP1R12C, CHMP2A, WNT6, ACTN2, COL17A1, SRSF6, PAK2, PIK3CA, SAR1A, CPA3, SCP2, ITPR2, PRLR, EPN1, IL13RA2, SRSF2, CLTC, ASAP2, PSMD13, AKT2, CRKL, RAB11FIP2, GNAS, MGAT1, PSMD11, RPS27L, CHMP4B, AVPR1A, PRKACB, PIGM, MAPKAPK2, RAP1A, BMPR2, EDEM1, NAPA, GALNT7, SENP2, STAT6, CARD11, PTK2, CACNA1C, GALNT2, PDGFA, MGAT5B, YKT6, BCAP31, STX3, PDCD6IP, FZD2, SLC27A1, FUT1, SEC62, ACAP3, SEMA3A, UBE2Q2, AP2S1, TUSC3, DNAJB2, DNAJB12, GRK5, RHOA, HLA-DQB1, GNA12, SNRNP27, RRBP1, IL23A, TGFB1, HCLS1, ARPC3, FN1, ERBIN, CD63, CCR7
Column: 41598_2017_19010_MOESM14_ESM.xlsx-ZsG_vs_LN1-Unnamed_131
Caption: of each CoGE related to each 8 + 2 hallmarks. See also Supplementary Tables **7A**  Supplementary table 7A

Genes (373): GXYLT2, PSMD13, CMPK1, TALDO1, GUCY1A2, GCNT2, TAOK1, CHST11, VEGFC, EP300, SUV39H1, GUSB, HS3ST3A1, PAOX, GNA12, AKT2, ELN, BRAF, DOLK, AP4B1, VASP, BAX, GALNT7, CUL2, POLR2L, RAC1, PIP5K1A, STX3, PRKCA, OXTR, KCNJ15, P2RX6, INPPL1, FUT1, SYNJ1, MECOM, ALDH18A1, ABCB4, ATF2, RASA2, PGM3, FN1, GFPT1, MAPK7, CHSY1, ETNK1, MAN1A2, IMPA1, SOAT1, PPP2CB, SLC16A2, LAMB3, MET, ADCYAP1R1, RPN1, ETS1, TNF, GK, SIN3A, TGFB1, ACO1, SNAP29, PIP4K2C, GRPR, NRG4, GNAS, LAP3, CHST14, POMP, CTSA, SETD1B, TYRP1, PRKACB, CTNNB1, GNMT, MEF2A, CSF2, CLTCL1, GPAT4, GALE, UAP1, PRLR, SARDH, SCP2, LAMC2, MMP9, ATP6V1H, RHOA, TPCN2, GANAB, PRKAR1A, MGLL, TAF15, IL1B, PIP4K2B, SLC24A1, RALB, CACNA1S, YWHAB, GNAL, MAPK14, MAPK8IP3, TAF9B, LEF1, TK1, CSF3, ELOVL5, MAP3K2, MGAT5B, RIMKLA, HS3ST1, TAOK2, PDGFB, TBK1, ST6GALNAC6, GALNT1, CACNA2D3, SNAP25, CHKA, PPM1B, PLCG1, GLA, PLCD1, MINPP1, MGAT1, MAPKAPK2, PEX26, BTD, PFKFB3, RAP1A, LYN, AP3M1, GPD2, PHPT1, GALNT4, ELK1, AVPR1A, FGF1, RAPGEF1, LPIN2, PLCB3, RCAN2, PDK1, RRM1, PIP4K2A, PIK3CA, WNT5B, RAB5B, COMP, CD63, CUBN, ST3GAL2, RGL1, C1GALT1, LEPR, MAP4K2, CREB1, CMAS, ITPR2, FLNA, EOGT, B3GALT6, FGF5, DEGS1, HSP90B1, CREB3L2, GXYLT1, CCND1, STX2, GAMT, PIK3CD, IFNAR2, PSMD1, NRAS, PPP2R5B, CHST12, AKT1S1, LAMP1, PNPLA2, PSMD11, TCF7L1, WNT3A, SYNJ2, AP1S2, PSMC4, ITGAV, NT5E, PRKAG2, CTSB, PAK2, PIK3C2A, FZD1, CANT1, FZD2, TAB2, NPC1, TGFBR2, PPP2R1A, HGSNAT, MAP4K4, PPP1R12A, NFKB2, ENTPD4, COL4A6, GNS, PLOD3, NSDHL, ACER3, MAP3K11, NF1, CACNB4, CTSW, GTF2F2, BPNT2, SNAP23, NDUFA1, RAP1B, DUSP9, WNT9A, SCARB2, CLTC, CPA3, MUC7, PPP2R3A, EGLN2, PGAM2, CLN5, VAMP3, STK4, PPP3CB, ABL2, DHDDS, HPD, PIGT, GALNT2, YWHAH, TRAF2, PCYT1B, KCNMA1, SLC27A1, PDGFA, PTGER3, CDC42, IFNAR1, EBP, TAF10, ALDOA, RPS6KA3, ARSG, AP1G1, ALG12, PI4KA, CRKL, HBEGF, STX4, KCNN3, B3GLCT, PPP2R2B, EGLN1, MRNIP, FLOT2, FZD8, MAP2K1, B4GALT7, TUSC3, LAMC1, TRAF6, IGF1R, ATP2B1, GPX8, ALDH9A1, IKBKG, GGCX, TAF6, UGP2, KCNE3, MGAT5, ILK, MAPK8IP1, ATM, RIMS2, PLA2G7, ITGA3, EXT2, RELA, CBL, MYLK4, PLCD3, RPS27L, PPP3R1, KMT5B, INPP4B, NOX1, CACNA1C, B4GALT1, UGDH, FUCA1, H6PD, IFNGR2, YKT6, WNT6, GAD1, RAB5A, TAF13, NTF3, COL11A1, GNPTAB, NFATC2, CDS2, ROCK2, NME7, TNFRSF1A, TRAK2, CLTA, TSC2, STIM1, PDGFC, NAGK, FAR1, RICTOR, RRAGC, PAK4, FAH, TAF1L, MGAT4B, CDK6, RHOQ, GGH, GNB4, CYB5R3, ACTB, COL27A1, PIGM, HTR2C, PSMD8, STT3A, CAT, RASAL2, JAK1, BET1L, COL17A1, GYS2, BRCA1, LAMA3, PRKAA1, ATP2A2, MAN1A1, RRM2, PPP2R2C, LPAR4, B3GALT1, COX6B1, GNAI2, APIP, PKN2, APOA4, ADPGK, PGM1, LIPE, ALG11, MAOA, FGFR2, MAP3K12, POLD1, CERS5, DCK, ITGB1, GTSE1, STT3B, PTK2, GNG10, HPSE, RFK
Column: 41598_2017_19010_MOESM14_ESM.xlsx-ZsG_vs_LN1-Unnamed_133
Caption: of each CoGE related to each 8 + 2 hallmarks. See also Supplementary Tables **7A**  Supplementary table 7A

Genes (287): UBE2Q2, MOB1A, IL13RA2, RET, CREB1, PAK2, TRAF6, GUCY1A2, BCAR1, GNAS, RAB11FIP2, TNF, SMURF2, PIK3CD, CLTCL1, ARPC5, LIMK1, CDC42, SIN3A, GLG1, LEF1, MPZ, PRKACB, ITGB1, BIRC2, CSF3, LAMC1, FERMT3, WNT9A, ACTB, PAK4, NRAS, IFNAR1, RPS27L, PDCD6IP, IKBKG, HUWE1, PRKCA, ITGAV, TRAF2, HLA-DQB1, CDC16, PPP3R1, PIP5K1A, INPPL1, CSF2, VASP, VCL, POLR2L, ASAP1, DET1, NTNG2, STAM2, ACAP2, SYNJ2, TAB2, CTNNB1, IL1RAP, PPP2R2B, STAT2, COL11A1, IFNAR2, UBE2W, BRAF, GNG10, TANK, EHD1, SLC16A2, WNT5B, LHB, COL27A1, CLTC, LAMB3, MMP9, UBE2D4, PI4KA, PIP4K2C, YWHAB, PLCB3, AMPH, RAC1, CDS2, RAB22A, POP4, BMPR2, MSR1, ARPC3, SNAP23, SPRED1, ARHGEF1, STX12, FOLR1, RIPK1, EHD4, UBA2, RAB5B, ARHGEF12, PLCD1, BRCA1, TCF7L1, LATS2, PPP2CB, SAE1, RAB11FIP5, LYN, MYLK4, NFKB2, CDH2, ATF2, CDH15, NECTIN3, VAMP3, BIRC6, NEDD4L, HERC4, NFATC2, WWP1, GNL3L, CANX, EHD2, AP2S1, ACTN2, ACVR1, ITGA3, COMP, CAV2, PPP3CB, CCL26, ATG12, VPS37C, ACAP3, LY96, WASF2, PTK2, FZD2, USP8, JAM3, IRAK1, FOSL1, CHMP3, NFKBIB, ITPR2, UBA1, PRKAG2, CRKL, CHMP4B, UBE2Z, CUL2, IFNGR2, MAPK14, XPO1, RCAN2, ARPC1B, CAPN2, PIK3CA, IMPA1, MSN, ATP6V1H, CDC27, PXN, RHOA, UBE2A, ATM, PVR, TRADD, PPP2R2C, SEC61G, YWHAH, SFTPD, MET, PRKAR1A, SEC62, TOLLIP, MAP2K1, DLG1, DDX3X, ATP2A2, CLTA, C5, GNB4, LAMC2, TBK1, PLCD3, SYNJ1, WNT3A, ATG5, STAM, ATG7, NEGR1, TRIP12, KLHL9, ROCK2, FZD8, EDA2R, PIK3C2A, SMURF1, DLG2, SNAI2, TGFB1, MAVS, TNFRSF1A, TEAD1, PRLR, UBA6, BPNT2, ASAP2, BIRC7, HERC3, PRKAA1, VAV2, CFL1, TSC2, PDGFA, RAP1A, IGF1R, VEGFC, PDGFC, CTSB, IQSEC1, PDGFB, CXCL3, FGFR2, BAX, SMAD7, SOCS5, FZD1, TNFRSF12A, GRK5, JAK1, PPP1R12A, AGRN, CCN2, AKT2, COL4A6, MASP1, CREB3L2, PIP4K2B, XIAP, TSG101, IL1B, SMAP2, INPP4B, CCR7, GRK3, BCL10, WNT6, IRAK4, EP300, CCND1, MOB1B, TUBB3, CHMP2A, GNAI2, CBL, AP2A1, FN1, TRIM37, IL23A, NFKBIE, RELA, IRF3, PLCG1, CARD11, STAT6, LAMP1, PPP2R1A, EPN1, ARHGAP35, CXCL2, FGF1, TUBA3C, PIP4K2A, STIM1, HSPA5, MARCKS, ATG4A, CD44, NOX1, RHOBTB1, RAB5A, LAMA3, CCR10, TP53BP2, TGFBR2, LEPR, BMPR1B, RAP1B
Column: 41598_2017_19010_MOESM14_ESM.xlsx-ZsG_vs_LN1-Unnamed_135
Caption: of each CoGE related to each 8 + 2 hallmarks. See also Supplementary Tables **7A**  Supplementary table 7A

Genes (148): AR, RELA, TRAF6, BMI1, RASA2, BRCA1, EGLN2, IRF3, MARCKS, AKT2, PTCH1, HDAC6, PRKACB, ILK, MSH2, SMO, CCND1, PAK4, EP300, NFKB2, RAPGEF1, ELK1, TGFBR2, CCR7, HDAC1, CAV2, MAPKAPK2, PPP1R12A, LAMC2, TGFB1, CDC42, DDX3X, MAPK14, EGLN1, TAF15, ARHGEF12, VAV2, ETS1, MAD1L1, FN1, TRAF2, STK4, RUNX2, TNF, ITGB1, BAX, CUL2, XIAP, PIK3CD, CRKL, CD63, STK36, COL4A6, RET, RB1, PIK3CA, MMP9, RALB, LYN, FZD1, KIF23, WNT6, WNT9A, RAP1A, HMGA2, RAC1, FLNA, WNT3A, CDK6, CREB1, IQGAP1, RAP1B, DLG1, LAMA3, YWHAB, HDAC8, FZD8, ITGA3, CREB3L2, PDGFC, SIN3A, BRAF, TCF7L1, JAK1, PTK2, ATM, ATF2, HDAC10, PDGFB, IGF1R, LEF1, BIRC2, BMPR2, WNT5B, TPM3, EGR3, LAMC1, ROCK2, PDGFA, ARHGEF1, HCLS1, ANK1, YWHAH, ERG, HPSE, RUNX1, ACTN2, PAK2, ITGAV, PLCG1, CBL, FUS, CTNNB1, TFG, TRADD, MAP2K1, NR4A3, HSP90B1, NRAS, FGF5, MET, ACTB, VEGFC, HBEGF, PXN, FRS2, MECOM, FZD2, JMJD1C, LAMB3, PPP1R12C, CD44, MAPK7, RARA, CSF2, MSN, MSH6, FGF1, RHOA, ITPR2, E2F1, BIRC7, EML4, FGFR2, IKBKG, BRCA2, PRKCA, BAIAP3
Column: 41598_2017_19010_MOESM14_ESM.xlsx-ZsG_vs_LN1-Unnamed_137
Caption: of each CoGE related to each 8 + 2 hallmarks. See also Supplementary Tables **7A**  Supplementary table 7A

Genes (248): TUBA3C, ACTN2, FPR2, NOD1, NUP98, DLG1, ILK, ARPC1B, PPP3R1, RAB9B, H2AZ2, TRAF2, NEFM, PRKAA1, BIRC2, ACTB, E2F1, SGCG, ETS1, CLTA, CRKL, RPA3, TRADD, FOSL1, CAT, NRAS, CANX, TCF7L1, MAPK14, RB1, PSMD13, TRAF6, GNG10, LAMA3, RAB1A, COL11A1, PTK2, CXCL3, PPP2R1A, WNT3A, IFNGR2, ADAM17, BRCA2, NFKBIE, PSMC4, CDC16, EIF4G2, RAP1A, MSN, CAV2, PPP2R2C, CDH2, AP2S1, PRKAG2, EIF2AK3, CDC42, MET, TBK1, IRAK1, GNAL, MASP1, LRRK2, DDX3X, ITGA3, FZD2, BRIP1, FAAP24, TGFB1, APP, ATP2A2, RAP1B, IKBKG, HDAC8, NDUFA1, COL27A1, WNT9A, PFN4, ELK1, CACNA1C, TGFBR2, JAK1, RELA, TAF6, LAMC1, TAF13, IFNAR1, HBEGF, BRCA1, IFNAR2, WASF2, CACNA2D3, CREM, RIPK1, ITPR2, LY96, EIF4G3, TAF9B, CSF3, RPS6KA3, CTNNB1, GNB4, EMD, COMP, IGF1R, SEC61G, DNAJC3, SERPINB6, IL1B, MAP3K11, LEF1, RAC1, GNAZ, RHOA, CFL1, POLR2L, MAOA, SIN3A, UBA1, ERCC1, COX6B1, PKIA, RAB5A, MMP9, LAMP1, PPP2CB, WNT6, CACNA1S, TRRAP, CREB3L2, EGR3, SRSF1, CARD9, PDGFB, PRKACB, ABL2, NFATC2, HSF1, VCP, HNRNPUL1, PPP3CB, DOCK1, ITGB1, FLNA, POLD1, MAP2K1, HCFC1, RAB5B, FZD1, ATG5, TNFRSF1A, CLTC, YWHAH, DNAH2, IRF3, BCL10, ARHGEF12, STAT6, ATM, FZD8, FN1, HDAC6, ARPC5, LAMB3, TAF10, PIK3CA, CCND1, GAD1, HIP1, GUCY1A2, MYBL1, CREB1, BCAR1, SRSF2, CBL, DCLRE1C, REST, ARPC3, HCLS1, IL23A, LEPR, CDC27, C5, SRSF6, DNAH1, GNA12, GNAS, AP2A1, LYN, CXCL2, PLCB3, SLX4, TJP1, STAT2, PDGFA, MYH9, XPO1, NFKB2, TTN, HLA-DQB1, SRSF9, ATP6V1H, PPP2R2B, JAM3, BRAF, EP300, XIAP, TNF, ALS2, PKN2, GRK3, NFKBIB, CAPN2, RO60, BAX, CDK6, AKT2, SAR1A, LAMC2, ROCK2, ACTC1, CD44, COL4A6, PXN, CLTCL1, HDAC1, PIK3CD, ITGAV, BIRC7, ATF2, BCL2L13, MAVS, ADAM10, USP1, IRAK4, GRK5, TUBB3, CACNB4, RHOG, CSF2, WNT5B, TAB2, HSPA5, PRKCA, PLCG1, GNAI2, TPM3, VCL, HDAC10
Column: 41598_2017_19010_MOESM14_ESM.xlsx-ZsG_vs_LN1-Unnamed_139
Caption: of each CoGE related to each 8 + 2 hallmarks. See also Supplementary Tables **7A**  Supplementary table 7A

Genes (26): CDKN1C, SULT2B1, COL4A4, SCNN1G, FZD10, GPC4, BCL6, GABRP, RASAL1, ARRB1, ANGPTL4, CCL2, RAP1GAP, ID2, IL15RA, NOTCH3, SCNN1A, DKK1, ATP6V1B1, STAT4, MAP2K6, AKR1C3, TNXB, BIRC3, PLA2G2A, AKR1C1
Column: 41598_2017_19010_MOESM14_ESM.xlsx-ZsG_vs_LN1-Unnamed_141
Caption: of each CoGE related to each 8 + 2 hallmarks. See also Supplementary Tables **7A**  Supplementary table 7A

Genes (15): CDKN1C, DKK1, BCL6, RAP1GAP, CCL2, RASAL1, ANGPTL4, FZD10, PLA2G2A, GPC4, MAP2K6, BIRC3, NOTCH3, ID2, ARRB1
Column: 41598_2017_19010_MOESM14_ESM.xlsx-ZsG_vs_LN1-Unnamed_143
Caption: of each CoGE related to each 8 + 2 hallmarks. See also Supplementary Tables **7A**  Supplementary table 7A

Genes (20): FZD10, HLA-DPA1, AKR1C1, CD99L2, ANPEP, CDKN1C, CCL2, ALDH3B2, IL15RA, NOTCH3, MAP2K6, IRF7, BCL6, BIRC3, ID2, ARRB1, CASP1, VTCN1, MSI2, CD86
Column: 41598_2017_19010_MOESM14_ESM.xlsx-ZsG_vs_LN1-Unnamed_145
Caption: of each CoGE related to each 8 + 2 hallmarks. See also Supplementary Tables **7A**  Supplementary table 7A

Genes (9): MAP2K6, ANGPTL4, FZD10, CA9, ID2, RAP1GAP, BCL6, PDE4B, CDKN1C
Column: 41598_2017_19010_MOESM14_ESM.xlsx-ZsG_vs_LN1-Unnamed_147
Caption: of each CoGE related to each 8 + 2 hallmarks. See also Supplementary Tables **7A**  Supplementary table 7A

Genes (24): GABRP, CCL2, CD99L2, SCNN1G, IL15RA, PLA2G2A, GPC4, BIRC3, VTCN1, TNXB, FZD10, RASAL1, ANPEP, SCNN1A, KCNJ2, COL4A4, CD86, DKK1, HLA-DPA1, ATP6V1B1, STAT4, ARRB1, MAP2K6, NOTCH3
Column: 41598_2017_19010_MOESM14_ESM.xlsx-ZsG_vs_LN1-Unnamed_149
Caption: of each CoGE related to each 8 + 2 hallmarks. See also Supplementary Tables **7A**  Supplementary table 7A

Genes (42): MAP2K6, ATP6V1B1, CD99L2, SEMA4G, VTCN1, DKK1, HTR3A, CCL2, UNC5B, CD86, SCNN1G, GCNT3, KCNJ2, PLA2G2A, LPCAT4, COL4A4, FZD10, MYH14, BEST2, ANGPTL4, ARRB1, CA9, NOTCH3, IL15RA, CLCA2, TJP3, SCNN1A, TNXB, ARHGEF6, GPC4, ID2, GABRP, ST6GALNAC1, SEMA6B, STAT4, CASP1, KCNK5, IRF7, EPHB3, HLA-DPA1, BIRC3, FGD3
Column: 41598_2017_19010_MOESM14_ESM.xlsx-ZsG_vs_LN1-Unnamed_151
Caption: of each CoGE related to each 8 + 2 hallmarks. See also Supplementary Tables **7A**  Supplementary table 7A

Genes (30): SULT2B1, KCNJ2, ALDH3B2, CA9, EPHX2, BEST2, LPCAT4, ACSM3, FZD10, PLA2G2A, AKR1C3, ALPP, NOTCH3, ANGPTL4, RASAL1, ST6GALNAC1, KCNK5, COL4A4, GCNT3, MAP2K6, ARRB1, ANPEP, ALDH5A1, ISYNA1, PDE4B, CLCA2, TNXB, MOCS1, AKR1C1, ATP6V1B1
Column: 41598_2017_19010_MOESM14_ESM.xlsx-ZsG_vs_LN1-Unnamed_153
Caption: of each CoGE related to each 8 + 2 hallmarks. See also Supplementary Tables **7A**  Supplementary table 7A

Genes (20): CD86, ARRB1, TNXB, ANPEP, CLEC7A, MAP2K6, CASP1, ID2, STAT4, FZD10, CCL2, BIRC3, VTCN1, COL4A4, ATP6V1B1, CD99L2, HLA-DPA1, IL15RA, NOTCH3, IRF7
Column: 41598_2017_19010_MOESM14_ESM.xlsx-ZsG_vs_LN1-Unnamed_155
Caption: of each CoGE related to each 8 + 2 hallmarks. See also Supplementary Tables **7A**  Supplementary table 7A

Paper: PMC5792437 (part 45 of 66)
